Gene lists read by software from the paper's tables and supplementary files (Rummagene). Names were converted to human gene symbols, whatever the organism studied; row order is not kept.

Genes (11): NRG1 ERBB4 CTNNA2 CHRNA7 GRIK4 RELN NOS1AP GRIK3 GRID2 CACNG2 GRIN2B
Column: Table1.docx-0-Gene
Caption: with three or more phenotypes and often with schizophrenia as well (see Supplementary Table **1**)  Click here for additional data file

Paper: PMC4862989
